Gene lists read by software from the paper's tables and supplementary files (Rummagene). Names were converted to human gene symbols, whatever the organism studied; row order is not kept.

Genes (375): ABHD11 ACBD5 ACOT8 ACSM2B ACTRT3 ADPGK AFF4 AIMP1 ALG8 ALYREF AMBN AMDHD1 AMPD1 AMY2B ANGPT4 ANGPTL4 ANP32A AP2M1 APOL3 APPL2 AQP3 AQP9 ARHGAP35 ARHGDIA ARHGEF39 ART1 ASB2 ASCC2 ATG14 ATOSB ATP23 ATP5PD AUH AURKA B4GALT1 BAX BCL7B BIN2 BLMH BLTP3B BRPF1 BSCL2 BYSL CABP5 CALB2 CALM3 CALML5 CANX CBFB CCAR2 CCDC137 CCDC175 CCDC88C CCT6A CD99L2 CDC50A CDK18 CEBPA CENPF CEP57L1 CHIA CHMP1B CHMP2B CHRNA4 CLDN16 CLN6 CLNS1A CLOCK CNOT7 CNPY2 COG6 COX8A CREB3 CREG1 CRTC1 CRYZ CSF1R CWC15 CXADR DBNDD2 DDC DDX24 DDX25 DERL1 DEUP1 DIABLO DMRT1 DNAJC5 DNMT3B DRC1 EBAG9 EDEM1 EIF4H ELMO1 EPHX4 ERCC3 ERLIN1 ETNPPL FADS6 FAM3C FAT2 FES FGF12 FGFR2 FGFR4 FHL1 FHL5 FN3K FN3KRP FOXE3 FRS3 GABPB2 GADL1 GALNT18 GALNT6 GCG GCSAM GDI1 GFI1 GIMAP4 GNPAT GNPTAB GPALPP1 GPATCH2L GPNMB GRB2 GRK3 GRM3 GUSB HAX1 HNF4G HOGA1 HRAS HRC HSD11B1 HSPB9 ICAM1 ICAM3 IFT46 IGFBP3 IGFBP7 IKBKG IMPACT IP6K1 IP6K2 IPO4 IQSEC1 IRAK2 IZUMO3 JAKMIP2 JMJD6 KARS1 KCNIP3 KCNJ13 KCTD17 KDELR1 KIT KLHDC8B KLHL35 KLHL7 KLK10 KLK7 LGALS3BP LPIN3 LRRC10 LRRC61 LYPD4 MAD1L1 MAGEB16 MAPK7 MC5R MCM5 MCOLN1 MED15 METRN METTL1 MFAP4 MGAT4A MICU1 MIF4GD MKRN2 MOGAT2 MON1A MORN3 MRPL2 MRPL58 MRPL9 MRPS10 MRPS24 MRS2 MTA2 MTMR3 NAIF1 NCF1 NDUFA6 NHERF1 NICN1 NME6 NMT2 NSFL1C NTN5 NUDCD3 OBI1 ODAD3 OPCML ORC6 OTOP2 OTOP3 OTUD7B PAFAH1B3 PDE4C PDLIM1 PDLIM2 PDLIM3 PFN4 PGAP2 PGC PHETA2 PHF3 PIGS PIWIL3 PLAAT1 PLRG1 POU1F1 PPCDC PPDPF PPIA PPP1R3A PPP1R42 PPP2R2B PPTC7 PSMB4 PSMD9 PTGS2 QPCT RAB27B RAB3IL1 RAB40B RAC3 RASSF7 RCAN1 RCC1L REG3G REPIN1 RFC2 RFC5 RGS19 RGS9BP RGSL1 RHOJ RIN2 RMND5B RNF180 RNF182 RNF34 RPF1 RPL7L1 RPRM RPS19 RPS21 RPS24 RRAS RRM2 RRP36 RSL24D1 RTF2 RUBCN RUNDC3B SATB2 SCGN SCNM1 SEC14L5 SEC22C SEC23IP SECTM1 SELENOW SEMA3C SEMA4C SERPIND1 SERPINH1 SESTD1 SGTA SH3RF2 SH3YL1 SIRPB1 SLC13A2 SLC16A3 SLC16A7 SLC25A40 SLC25A6 SLC35D2 SLC66A2 SLC6A17 SLC7A3 SMARCE1 SMDT1 SMIM11 SMPD2 SMTN SMYD3 SNAP29 SNU13 SNURF SNX8 SORBS3 SPATA24 SPIB SPIN2A SPIN2B SSR2 STAP2 STEAP2 STMN4 SULT2A1 SV2A SV2B SYPL2 SYT13 TAC1 TAFA4 TANGO2 TAOK1 TCF7L2 TCP11L2 TEX101 TFRC TGFB1 THBD THEM4 THOC5 TIMM44 TKFC TLK2 TM7SF3 TMEM140 TMEM208 TMEM214 TMEM47 TMEM80 TOLLIP TOP1 TOP3B TP53I11 TP53I3 TPD52L2 TPM2 TRAF3 TRAT1 TRDMT1 TRIM21 TRIM47 TRIM50 TRPS1 TSFM TUBA3E TUBB6 TXNL4A TXNRD3 UBAP1 UBE2C UNCX URI1 VSTM5 WNT11 WNT8A YIPF5 YTHDF1 ZC2HC1A ZDHHC6 ZNF287 ZNF451 ZNF622 ZNF74 ZNF75D ZNHIT2
Column: 12864_2021_8250_MOESM1_ESM.xlsx-Sheet1-Unnamed_2
Caption: After comparing to the reference genes (UMD 3.**1**)  Additional file 1: Table S1. The features of genes contained or were near to (within 1 Mb) the identified significant SNPs for immunoglobulins

Genes (13): BAX FGFR2 FGFR4 GRB2 ICAM1 IKBKG KIT NCF1 PTGS2 RAC3 SORBS3 TAOK1 TGFB1
Column: 12864_2021_Article_8250.nxml--Gene_Name
Caption: considered as promising candidates for the concentrations of immunoglobulins in colostrum and serum (Table **5**)  The list of candidate genes contained or nearby the significant SNPs associated with total IgG, IgG1, IgG2, IgA and IgM in the colostrum and serumFGFR4FGFR2NCF1IKBKGSORBS3IGHV1S18KITPTGS2BAXGRB2TAOK1ICAM1TGFB1RAC3

Paper: PMC8744259
